Paper: PMC10312804 (part 2 of 2)
Source: Rummagene, which extracts columns of genes from supplementary tables. Genes are given as human symbols even where the study used another organism, and not in the table's order.

Column: media-3.xlsx-WT_T22-gene
Caption: For each genome-wide sub-library and each secondary screen, 45 million iPSCs in **3**
Genes (448): AAGAB ACACA ACAD11 ACAT2 ACSL4 ACTR5 ACTR8 ACVR2B ADAT2 ADAT3 AGPS AHCY AKT1 AKT3 ALG13 ALKBH8 AMBRA1 AMIGO3 ANKRD52 APC ARFGEF1 ARHGDIA ARL1 ARL2 ARL8A ARPC3 ARPC5 ASCC3 ASPDH ATF4 ATF5 ATF6 ATG101 ATG14 ATP1B1 ATP5F1A ATP5F1E ATP6V1B2 ATRX ATXN10 ATXN7L1 ATXN7L3 B4GALT1 BAX BCAS3 BCS1L BECN1 BHMT2 BLTP1 BNC2 BORCS6 BRD2 BTAF1 C19orf73 CACNA1C CAMLG CAP1 CARS2 CBLL1 CCNC CCS CDC7 CDC73 CELSR3 CEP120 CEP350 CFAP119 CHMP3 CHORDC1 CLINT1 CLIP3 CNOT4 COA7 COASY COG2 COG5 COG6 COG8 COPS5 COX11 COX19 COX5A COX6B1 COX6C COXFA4 CPD CREB1 CSE1L CSNK2A1 CSNK2B CUL5 CYB5B DCTN2 DDA1 DDRGK1 DDX1 DDX3X DHX15 DHX36 DICER1 DNAJA3 DNAJC2 DNMT1 DOP1A DOT1L DPF2 DPH5 DYRK1B EDC4 EEF2 EIF4G1 EIPR1 ELAVL2 ELOVL6 ELP2 FADS1 FADS2 FAF2 FAM117B FAM50A FAM53B FAM53C FASN FBXL5 FBXO42 FDFT1 FDPS FECH FKBP1A FLCN FNBP1L FOXO3 FSD1L FUT5 FXN FYN FYRD1 G3BP1 GABARAP GET1 GET3 GIGYF2 GLCCI1 GLE1 GLMN GLS2 GM2A GRIA2 GRIA4 GSK3B HDAC2 HDAC3 HDAC8 HEATR5B HECTD3 HEXB HIKESHI HSD17B10 HSD17B4 HSP90AA1 HSP90AB1 HSPE1 HUWE1 HYLS1 IDI1 INO80C INTS10 INTS14 INTS15 IPO13 IPO5 IPO7 IRS1 IRS2 ISL1 KCNK10 KDM1A KEAP1 KIF1A KIF21A KIFBP KMT2B KMT2E KPNA2 KPNA3 KTI12 LAMTOR3 LAMTOR5 LARS2 LBR LENG1 LSM12 LSS MAP1B MAP2 MAP2K7 MAP3K12 MAP4K4 MAPKAP1 MAPT MARCKS MATCAP2 MAU2 MDN1 MEN1 METTL14 METTL16 METTL5 MIA2 MIDN MLST8 MPI MRPL19 MRPL41 MRPL48 MRPS10 MRPS11 MRPS23 MRPS31 MRPS35 MRPS9 MSMO1 MTMR3 MTOR MUTYH MVP MYCBP2 MYH14 NAA20 NAA25 NADK NANS NBAS NCOA6 NDUFA11 NDUFA5 NDUFA8 NDUFA9 NDUFB2 NDUFB4 NDUFB6 NDUFB8 NDUFB9 NDUFC1 NDUFC2 NDUFS2 NDUFS5 NDUFS8 NDUFV2 NHLRC2 NIPBL NPLOC4 NR1H3 NR2C2AP NRBP1 NTRK2 NUP133 NUP153 NUP155 NUP160 NUP188 NUP37 NUP42 NUP43 NUP54 NUP88 NUP98 NXT1 OSBPL9 OXA1L PABIR1 PABPC1 PCGF3 PDHA1 PDHB PDPK1 PDS5B PEX7 PFDN1 PFDN2 PGD PGK1 PHF14 PHF21A PHOSPHO2 PHOSPHO2-KLHL23 PI4KB PIGB PIGC PIGF PIGH PIGK PIGQ PIGT PIK3C3 PIK3R3 PIK3R4 PIM1 PLEKHA1 PMVK PNPT1 POLR3K POU4F1 POU5F1 PPCS PPP1CB PPP1R2 PPP1R37 PPP1R8 PPP2R1A PPP2R2A PPP2R2B PPP2R5C PPP4R3A PRAF2 PRDX5 PRKCZ PRKDC PROSER1 PRPS1 PSIP1 PSMG1 PTEN PTK2 PYROXD1 QSER1 RABGAP1 RAE1 RAMAC RANBP3 RASGRF2 RBM14-RBM4 RBM15 RBM33 RELCH RFTN1 RNF11 RNF121 RNF183 RNF20 RNF41 RNF7 RNGTT RPAP3 RPL10A RPS12 RPTOR RTRAF SCAMP4 SDHAF4 SEC13 SEC63 SEH1L SEL1L SENP2 SETDB1 SINHCAF SLC16A1 SLC17A7 SLC1A2 SLC22A15 SLC30A1 SLC66A1 SMC1A SMG8 SMG9 SNAP25 SNRK SNUPN SNX15 SOCS4 SORBS1 SOX11 SOX4 SPAG7 SPEN SPOUT1 SREBF2 SRP9 SSR3 ST3GAL3 STUB1 SUPT20H SYT11 TADA1 TAF11 TAMM41 TAOK1 TARDBP TARS2 TBCD TELO2 TET2 TFG TFRC THG1L TIAL1 TIMM44 TLK2 TMEM126B TMEM167A TMEM201 TOMM22 TRAPPC1 TRAPPC12 TRIP12 TRMT112 TSC1 TTBK1 TTC14 TTC3 TTC4 TTC7B UBA1 UBA5 UBA6 UBE2L3 UBE2Q1 UBE4B UBR4 UFC1 UFL1 UFM1 UNC50 UQCRB VPS13B VPS13D VPS16 VPS29 VPS54 WDHD1 WDR11 WDR26 WDR45 WDR47 WDR7 WIPI2 WNK1 WNK3 XPO1 XPO6 YIPF5 YKT6 ZC3H13 ZFTA ZIC2 ZNF883 ZPR1

Column: media-3.xlsx-WT_TotalTau_DAKO-index
Caption: For each genome-wide sub-library and each secondary screen, 45 million iPSCs in **3**
Genes (514): AAGAB AARS2 ACAD11 ACSL4 ACTR2 ACTR5 ACVR2B ADAT2 ADGRL1 ADSL AGFG1 AGPS AHCY AIFM1 AKT1 AKT3 ALG13 ALKBH8 AMBRA1 ANKRD52 AP1M1 ARFGEF1 ARHGDIA ARIH2 ARL1 ARL8A ARPC5 ARSA ASCC3 ASPDH ATF2 ATF4 ATF5 ATF6 ATG101 ATG14 ATP1B1 ATP5F1E ATP5MF ATP5MG ATP6V1B2 ATXN10 ATXN7L1 ATXN7L3 B4GALT1 BAG6 BCAS3 BCS1L BECN1 BHMT2 BIN1 BLTP1 BMPR2 BMS1 BORCS6 C12orf75 C19orf73 C1GALT1C1 C5orf22 C9orf72 CACNA1C CAMLG CAP1 CARS2 CARTPT CBLL1 CCN1 CCNC CCS CDC37 CDC7 CDK7 CELSR3 CEP120 CEP350 CFAP119 CHD4 CHMP3 CHP1 CLCC1 CLINT1 CMAS CNOT4 COA7 COASY COG2 COG5 COG6 COG7 COG8 COPS5 COQ6 COX11 COX16 COX17 COX18 COX19 COX4I1 COX5A COX5B COX6B1 COX6C COX7B COX7C COXFA4 CPD CPOX CREB1 CSNK2A1 CSNK2B CTSD CUL5 CYB5B CYCS DARS2 DCPS DCTN6 DDA1 DDRGK1 DDX1 DDX3X DERL1 DHPS DHX36 DICER1 DIP2B DLAT DMAC1 DNAJA3 DNAJB14 DNAJC2 DOP1A DOT1L DPH5 DYRK1B EDC4 EIF4H EIPR1 ELN ELOVL6 ELP2 ERAL1 ETV1 EXOC5 FAF2 FAM117B FAM161B FAM50A FAM53B FAM53C FAR1 FASN FECH FKBP1A FLAD1 FLCN FNBP1L FUT5 FYN FYRD1 G3BP1 GABARAP GADD45GIP1 GLCCI1 GLE1 GLMN GLS2 GLUL GM2A GRIA3 GRID2 GRIK2 GRIK5 GRIN1 GRIN2A GRIN2C GRIN2D GRIN3A GRIN3B GRIPAP1 GSK3B GSR HDAC2 HDAC3 HDAC8 HEATR5B HECTD3 HEXB HIKESHI HMGCR HNRNPA1 HSD17B10 HSD17B4 HUWE1 HYLS1 HYOU1 IDI1 IL2RB INO80C INSIG1 INTS10 INTS14 IPO11 IPO13 IPO7 IRAK4 IRS1 IRS2 KDM1A KDM2A KEAP1 KIF1A KIF21A KIFBP KLHDC7A KMT2E KXD1 L2HGDH L3MBTL3 LAMTOR1 LAMTOR3 LAMTOR5 LARS2 LBR LRPPRC LRRC4 LSM12 LSS MAD1L1 MAP1B MAP2K7 MAP3K12 MAP4K4 MAPK1 MAPT MARCKS MARS2 MAU2 MEN1 METTL14 METTL16 METTL26 METTL5 METTL6 MIA2 MLLT1 MLST8 MMAB MPI MRPL19 MRPL41 MRPL48 MRPS10 MRPS11 MRPS23 MRPS31 MRPS35 MRPS9 MSMO1 MTG2 MTOR MUTYH MXD1 MYCBP2 NAA20 NAA25 NANS NARS2 NCOA6 NDUFA11 NDUFA5 NDUFA8 NDUFB2 NDUFB4 NDUFB6 NDUFB7 NDUFB8 NDUFB9 NDUFC2 NDUFS2 NDUFS8 NDUFV2 NFS1 NFU1 NHLRC2 NIPBL NOPCHAP1 NPLOC4 NR2C2AP NSD1 NSMCE3 NSUN4 NTRK2 NUDC NUDT16L1 NUDT5 NUP107 NUP133 NUP155 NUP160 NUP188 NUP35 NUP37 NUP42 NUP43 NUP98 NXT1 NYAP1 OPA1 OSBPL11 OSBPL9 OTUD6B OXA1L PABIR1 PARM1 PARS2 PCYT2 PDHB PDPK1 PDS5B PGD PGM3 PHF14 PHF21A PHOSPHO2 PHOSPHO2-KLHL23 PI4KB PIGC PIGH PIGL PIGQ PIGT PIK3C3 PIK3R3 PIK3R4 PIM1 PITPNB PLAA PLEKHA1 PLEKHA5 PNPT1 POC1B-GALNT4 POLG POLR3K POU4F1 PPCS PPP1CB PPP1R37 PPP2R2A PPP2R5C PPP4R3A PRDX5 PRKDC PROSER1 PRPS1 PSAP PSIP1 PSMG1 PSPC1 PTEN PTK2 PTPA PYROXD1 QSER1 RABGAP1 RABIF RAC1 RAMAC RANBP2 RANBP3 RANGAP1 RASSF8 RBM15 RBM33 RELCH RFK RFTN1 RGPD5 RHBDL3 RHEB RNASEK RNF11 RNF111 RNF121 RNF146 RNF183 RNF20 RNF41 RNF7 RNGTT RPAP3 RPE RPL14 RPL36A-HNRNPH2 RPS15A RPS6KA3 RPTOR RTTN SCAMP4 SDHC SEC13 SEC63 SEH1L SEL1L SENP2 SEPSECS SERPINH1 SET SETDB1 SINHCAF SLC16A4 SLC1A1 SLC1A7 SLC22A15 SLC30A1 SLC35A5 SLC66A1 SMAP1 SMC1A SMG8 SMG9 SNAP25 SNRK SNUPN SOCS4 SOX11 SPAG7 SPEN SPOUT1 SPSB3 SREBF2 SRR SSC4D STX7 STXBP4 SUPT20H SUSD3 SYNRG SYT11 SYT6 TAC1 TADA1 TAF11 TAMM41 TAOK1 TARDBP TASP1 TBC1D23 TBCD TCEAL5 TET2 TFAM TFRC TIAL1 TLK2 TMEM126B TMEM167A TMEM201 TOMM22 TOP1 TRAPPC1 TRAPPC12 TRIP12 TSC1 TSEN15 TSLIG2 TTBK1 TTC1 TTC14 TTC3 TTI2 TXN UAP1 UBA5 UBA6 UBE2A UBE2L3 UBE2Q1 UBE3C UBE4B UBLCP1 UBR4 UFC1 UFL1 UFM1 UQCRB UQCRFS1 UQCRQ URM1 USP10 USP16 VHL VPS13B VPS29 VPS54 WARS2 WDR11 WDR26 WDR45 WDR7 WDR73 WIPI2 XPO6 XPO7 XRN2 YKT6 ZC3H13 ZC3H15 ZC4H2 ZFTA ZIC2 ZNF703 ZPR1 ZYX

Column: media-3.xlsx-V337M_TotalTau_DAKO-gene
Caption: For each genome-wide sub-library and each secondary screen, 45 million iPSCs in **3**
Genes (439): ACACA ACAD11 ACAT2 ACTR5 ACTR8 ACVR2B ADAT2 ADAT3 ADSL AHCY AIFM1 AKT1 ALG13 ALKBH8 AMBRA1 ARF1 ARFGEF1 ARHGDIA ARIH2 ARL1 ARL8A ASCC3 ATF4 ATG101 ATG14 ATP5F1A ATP5F1E ATRX ATXN10 ATXN7L3 B4GALT1 BAX BBOX1 BCAS3 BECN1 BHMT2 BLTP1 BNC2 BORCS6 BRD2 BTAF1 C19orf73 C1GALT1C1 C5orf22 C9orf72 CAP1 CARS2 CBLL1 CDC7 CDK5 CDK7 CELSR3 CEP120 CEP350 CFAP119 CHMP3 CHORDC1 CHTOP CLINT1 CMAS CMTR1 CNOT4 COA7 COASY COG2 COG5 COG6 COG7 COG8 COPS5 COX11 COX16 COX17 COX18 COX19 COX4I1 COX5A COX5B COX6B1 COX6C COX7B COX7C COXFA4 CSNK1D CSNK2A1 CSNK2B CTSD CUL5 CYB5B DCPS DDRGK1 DDX1 DDX3X DHPS DHX30 DHX9 DICER1 DIP2B DIS3 DMAC2L DNMT1 DOP1A DOT1L DPH5 DR1 DYRK1B EDC4 EEF2 EIF3L EIF4G1 ELAVL2 ELOVL6 ELP2 EMC2 EMC4 ERAL1 FADS1 FAF2 FAM117B FAM53B FAM53C FAR1 FASN FBXL5 FBXO42 FDFT1 FDPS FECH FH FKBP1A FLAD1 FLCN FSD1L FUS FXN FYN FYRD1 GABARAP GET3 GIGYF2 GLCCI1 GLMN GLRB GNB1L GRIK1 GRIK5 GSK3B HDAC2 HDAC3 HDAC8 HEATR5B HECTD3 HIKESHI HMBS HNRNPA1 HSD17B4 HSP90AB1 HUWE1 HYLS1 IDH3G IDI1 ILRUN INO80C INSIG1 INTS10 INTS14 INTS15 IPO7 IRS1 IRS2 ISL1 KDM1A KEAP1 KIF1A KIF21A KIFBP KMT2B KMT2E KPNA3 KTI12 KXD1 L2HGDH LAMTOR1 LAMTOR5 LMNB1 LRPPRC LSM12 LSS MAP1B MAP2 MAP2K7 MAP3K12 MAP4K4 MAPKAP1 MAPT MARCKS MAU2 MDN1 MEN1 METAP2 METTL14 METTL16 METTL5 MIA2 MIDN MLLT1 MLST8 MPHOSPH8 MPI MRPL19 MRPL41 MRPL48 MRPS10 MRPS11 MRPS23 MRPS31 MRPS35 MRPS9 MSMO1 MTG2 MTMR3 MTOR MUTYH MXD1 MYCBP2 NAA20 NAA25 NADK NANS NARS2 NCOA6 NDUFB7 NDUFV2 NIPBL NPLOC4 NR2C2AP NRBP1 NSD1 NSUN4 NTRK2 NUDT16L1 NUDT5 NUP155 NUP160 NUP188 NUP35 NUP37 NUP42 NUP43 NXT1 OAZ3 OPTN OSBPL9 OTUD6B PABIR1 PARS2 PCGF3 PCID2 PCYT2 PDHA1 PDPK1 PDS5B PEX7 PFKP PGD PGK1 PGM3 PHF14 PHOSPHO2 PHOSPHO2-KLHL23 PIGB PIGC PIGH PIGK PIGL PIGS PIGT PIK3C3 PIK3R3 PIK3R4 PIM1 PIN1 PITPNB PLAA PLEKHA1 PMVK POLR3K POM121 POU4F1 POU5F1 PPARG PPCDC PPCS PPP1R2 PPP1R37 PPP1R8 PPP2R1A PPP2R2A PPP2R5C PPP4R3A PRAF2 PRDX5 PREB PRKDC PROSER1 PRPS1 PSAP PSIP1 PSMG1 PSPC1 PSTK PTEN PTK2 PYROXD1 RAB3A RABGAP1 RABIF RAE1 RAMAC RANBP3 RANGAP1 RASSF8 RBM14-RBM4 RBM15 RELCH RFK RHEB RNF11 RNF111 RNF121 RNF146 RNF20 RNF41 RNF7 RPE RPS12 RPTOR RSRC2 RTL10 RTRAF SALL3 SATB1 SCAMP4 SDHAF4 SEC13 SEC63 SEH1L SEL1L SENP2 SEPSECS SERBP1 SERF2 SET SETDB1 SGF29 SINHCAF SLC22A15 SLC30A1 SMG8 SMG9 SNAP25 SNRK SNUPN SOCS4 SORBS1 SOX11 SPAG7 SPEN SPOUT1 SPSB3 SREBF2 SRP9 SRR SSR3 ST3GAL3 STXBP4 SUPT20H SYT11 TADA1 TAF11 TAMM41 TAOK1 TARDBP TASP1 TBCD TELO2 TET2 TFG TKT TLK2 TMEM201 TMX2 TNPO3 TOMM22 TRIP12 TRMT112 TSC1 TSEN15 TTBK1 TTC14 TTC3 TTC4 TTI2 TXN UAP1 UBA5 UBA6 UBE2A UBE2Q1 UBE4B UBR4 UFC1 UFL1 UFM1 UNC50 URM1 USP10 USP16 VHL VPS13D VPS16 VPS29 VPS41 VPS54 WARS2 WDHD1 WDR26 WDR45 WDR7 WDR73 WIPI2 WNK3 XRCC5 YIPF5 ZC3H13 ZC3H15 ZFTA ZIC2 ZPR1

Column: media-3.xlsx-V337M_M204-index
Caption: For each genome-wide sub-library and each secondary screen, 45 million iPSCs in **3**
Genes (376): AAGAB AARS2 ACAD11 ACSL4 ACTR5 ACVR2B ADRM1 ADSL AHCY ALG13 ALKBH8 AMBRA1 ANKRD52 ARHGDIA ARIH2 ARL1 ASPDH ATG101 ATG14 ATP5MF ATRX ATXN10 ATXN7L3 B4GALT1 BAX BCAS3 BCS1L BECN1 BHMT2 BLTP1 BMPR2 BTAF1 C1GALT1C1 C9orf72 CARS2 CBLL1 CELSR3 CEP120 CEP350 CFAP119 CHMP3 CHP1 CHTOP CMAS CNOT4 COA7 COASY COG2 COG6 COG8 COP1 COX11 COX16 COX17 COX18 COX19 COX4I1 COX5A COX5B COX6B1 COX6C COX7B COX7C CPOX CSE1L CSNK2A1 CSNK2B CTSD CUL5 CYB5B CYCS DARS2 DCPS DCTN2 DDX3X DHPS DHX36 DLAT DMAC2L DNAJA3 DNAJC2 DOP1A DOT1L DR1 DYRK1B EDC4 EIF4H ELOVL6 ELP2 ERAL1 FAF2 FAM117B FAM53B FAM53C FBXO42 FDPS FECH FH FKBP1A FLAD1 FSD1L FUS FUT5 FXN FYRD1 G3BP1 GABARAP GADD45GIP1 GIGYF2 GLCCI1 GLMN GLRB GLS GLUD1 GNB1L GPC2 GRIA2 GRIK1 GRIN3A GRIPAP1 GSK3B HDAC2 HDAC3 HDAC8 HEATR5B HEXB HIKESHI HNRNPA1 HSD17B10 HSD17B4 HUWE1 IDI1 INTS10 INTS14 IRS1 IRS2 KDM1A KDM2A KEAP1 KIF1A KMT2E KPNA3 L3MBTL3 LAMTOR1 LAMTOR3 LAMTOR5 LARS2 LEMD3 LIPT2 LMNB1 LRPPRC LRRC4 LSM12 LSS MAD2L1 MAP3K12 MAP4K4 MARS2 MAU2 MDN1 MEN1 METAP2 METTL14 METTL16 METTL5 MIA2 MLLT1 MLST8 MPI MRPL19 MRPL41 MRPL48 MRPS10 MRPS23 MRPS31 MRPS35 MRPS9 MTMR3 MUTYH MXD1 NAA20 NAA25 NARS2 NBAS NCOA6 NDUFA11 NDUFA8 NDUFB2 NDUFB4 NDUFB6 NDUFB8 NDUFB9 NDUFS2 NDUFV2 NFU1 NHLRC2 NIPBL NR2C2AP NRBP1 NSD1 NSUN4 NTRK2 NUDC NUDT5 NUP107 NUP153 NUP160 NUP188 NUP35 NUP37 NUP42 NUP43 NUP58 NUP62 NUP93 NUP98 NXT1 OGA OSBPL9 OTUD6B PABIR1 PARS2 PCGF3 PCYT2 PDHA1 PDHB PDPK1 PDS5B PGK1 PGM3 PHF14 PHLDA2 PIGB PIGC PIGH PIGK PIGL PIGQ PIK3C3 PIK3R3 PIM1 PIN1 PLAA PNPT1 POLG POU4F1 PPP1CB PPP1R15B PPP1R2 PPP1R37 PPP1R8 PPP4R3A PRDX5 PREB PRKDC PROSER1 PRPS1 PSAP PSIP1 PSMG1 PSPC1 PTEN PYROXD1 QSER1 RASSF8 RBM15 RELCH RFK RHBDL3 RHEB RNF111 RNF121 RNF146 RNF183 RNF20 RNF41 RNF7 RNGTT RPAP3 RPE RPL14 RPS16 RPTOR RTL10 SCAMP4 SCG2 SDHAF4 SDHC SEC13 SEC63 SEH1L SENP2 SEPHS2 SERBP1 SETDB1 SGF29 SLC30A1 SLC66A1 SMG9 SNAP25 SNRK SOCS4 SPAG7 SPOUT1 SPSB3 SREBF2 SRR ST3GAL3 STXBP4 SUCLG2 SUPT20H TADA1 TAF11 TAMM41 TAOK1 TARDBP TBCD TELO2 TET2 TFAM TFRC TLK2 TMA16 TMEM126B TMEM167A TMEM201 TNKS TNPO1 TOP1 TRIP12 TRMT112 TSC1 TSC2 TSLIG2 TTBK1 TTC1 TTC14 TTC3 TTI2 TXN TXNDC15 UAP1 UBA5 UBA6 UBE2Q1 UBE4B UBLCP1 UBXN7 UFC1 UQCRB UQCRFS1 UQCRQ URM1 USP10 USP16 USP22 VANGL2 VHL VPS13D VPS29 WARS2 WDHD1 WDR11 WDR45 WDR7 WDR73 WIPI2 WNK3 XPO1 XPO6 XRCC5 XRN2 YIPF5 ZC3H13 ZC3H15 ZPR1

Column: media-3.xlsx-V337M_TOC1-gene
Caption: For each genome-wide sub-library and each secondary screen, 45 million iPSCs in **3**
Genes (448): AAGAB AARS2 ACAD11 ACAT2 ACSL4 ACTN1 ACTR5 ACTR8 ADAT2 ADAT3 ADSL AHCY AIFM1 AKT3 ALAD ALG13 AMBRA1 AMIGO3 ANXA6 ARF1 ARFGEF1 ARHGDIA ARIH2 ARL1 ARL2 ARL8A ARPC3 ASCC3 ASPDH ATF2 ATF5 ATG101 ATG14 ATP2B1 ATP5MF ATXN10 ATXN7L3 BAG6 BAX BCAS3 BCS1L BECN1 BHMT2 BLTP1 BNC2 BORCS6 BTAF1 C12orf75 C1GALT1C1 C5orf22 C9orf72 CAMLG CAP1 CAPRIN1 CARS2 CBLL1 CCNC CDC73 CDK5 CDK7 CELSR3 CEP120 CEP350 CFAP119 CHD4 CHMP3 CHORDC1 CLINT1 CNOT4 COA7 COASY COG2 COG6 COG8 COMT COPS5 COQ6 COX11 COX16 COX17 COX18 COX19 COX4I1 COX5A COX5B COX6B1 COX6C COX7B COX7C COXFA4 CPOX CSNK2A1 CSNK2B CTSD CUL5 DCPS DCTN2 DCTN6 DDA1 DDRGK1 DDX1 DDX3X DHPS DHX30 DICER1 DIS3 DMAC2L DNAJC2 DNMT1 DOT1L DPH5 DR1 DYRK1B EDC4 EEF2 EIF4G1 EIPR1 ELAVL2 ELN ELOVL6 ELP2 EMC4 ERAL1 ERN1 EXOC5 FAF2 FAM117B FAM161B FAM53B FAM53C FASN FBXL5 FBXO42 FDPS FECH FKBP1A FLAD1 FLT3 FUS FUT5 FXN FYN GABARAP GADD45GIP1 GAPDH GFER GIGYF2 GLCCI1 GLMN GLS2 GNB1L HDAC2 HDAC3 HDAC8 HEATR5B HECTD3 HIKESHI HMBS HSD17B10 HSD17B4 HSP90AA1 HSP90AB1 HSPE1 HUWE1 HYLS1 IDI1 IL2RB ILRUN INO80C INSIG1 INTS15 IPO7 IRS1 IRS2 ISL1 KDM1A KEAP1 KIF1A KIF21A KIFBP KMT2E KTI12 L2HGDH LAMTOR1 LAMTOR5 LARS2 LENG1 LMAN2L LMNB1 LPXN LRPPRC LRRC4 LSM12 LSS MAP1B MAP3K12 MAP4K4 MAPKAP1 MARS2 MAU2 MDN1 MEN1 METAP2 METTL14 METTL16 METTL5 MIA2 MIDN MLST8 MPI MRPL19 MRPL41 MRPL48 MRPS10 MRPS11 MRPS23 MRPS31 MRPS35 MRPS9 MSMO1 MTOR MUTYH MYCBP2 NADK NANS NARS2 NDUFA11 NDUFA5 NDUFA9 NDUFB2 NDUFB4 NDUFB6 NDUFB7 NDUFB8 NDUFB9 NDUFS8 NDUFV2 NEMP1 NEO1 NFU1 NIPBL NOPCHAP1 NR2C2AP NSD1 NSUN4 NTRK2 NUDT16L1 NUDT5 NUP107 NUP133 NUP155 NUP160 NUP214 NUP35 NUP37 NUP43 NUP93 NUP98 NXF1 NXT1 OAZ3 OPA1 OXA1L P4HB PABIR1 PARS2 PCGF3 PCID2 PCYT2 PDHB PDPK1 PDS5B PEX7 PFDN1 PFDN2 PGD PGK1 PHF14 PI4KB PIGB PIGC PIGH PIGK PIGL PIGQ PIGS PIGT PIK3C3 PIK3R3 PIK3R4 PIM1 PIN1 PITPNB PLAA PLEKHA5 PMVK PNPT1 POLG POLR3K POU4F1 POU5F1 PPCS PPP1CB PPP1R15A PPP1R2 PPP1R37 PPP1R8 PPP4R3A PRAF2 PRDX5 PRKAB2 PRKDC PROSER1 PRPS1 PSAP PSIP1 PSMG1 PTEN PTK2 PTPA PXN PYROXD1 RAB35 RAB3A RABGAP1 RAMAC RANBP2 RANBP3 RCC1 RELCH RFK RHEB RNF11 RNF111 RNF121 RNF146 RNF20 RNF41 RNF7 RPE RPTOR RTL10 RTRAF RTTN SATB1 SCAMP4 SCG2 SDHAF4 SDHC SEC13 SEC62 SEC63 SEH1L SEL1L SENP2 SGF29 SLC17A7 SLC1A3 SLC22A15 SLC30A1 SLC35A5 SLC66A1 SMC1A SMG8 SMG9 SNAP25 SNRK SOCS4 SORBS1 SOX11 SOX4 SPAG7 SPEN SPOUT1 SPSB3 SREBF2 SRP9 SSR3 ST8SIA2 STXBP4 SUPT20H SYT11 SYT2 TADA1 TAF11 TAMM41 TAOK1 TARS2 TELO2 TET2 TFAM THG1L TIMM44 TLK2 TLN2 TMA16 TMEM126B TMEM167A TMX2 TOMM22 TOP1 TPR TRIP12 TRMT112 TSC1 TSEN15 TTBK1 TTC14 TTC3 TTC4 TTC7B TTI2 UAP1 UBA1 UBA5 UBA6 UBE2A UBE4B UBR4 UFC1 UFL1 UFM1 UQCRB UQCRC1 UQCRQ URB1 URM1 USP8 UTS2 VHL VPS13D VPS41 WARS2 WDHD1 WDR26 WDR45 WDR47 WDR7 WIPI2 WNK3 XPO1 XRCC5 XRN2 YIPF5 ZC3H13 ZNF827 ZNF883 ZPR1

Column: media-3.xlsx-V337M_T22-gene
Caption: For each genome-wide sub-library and each secondary screen, 45 million iPSCs in **3**
Genes (433): AAGAB ACACA ACAD11 ACAT2 ACTR8 ACVR2B ADAT2 ADAT3 ADSL AGFG1 AHCY AKT1 AKT3 ALG13 AMBRA1 AP1M1 APC ARFGEF1 ARHGDIA ARIH2 ARL1 ARL2 ARL8A ARPC5 ASCC3 ATF2 ATG101 ATG14 ATP5F1A ATP5F1E ATP5MF ATRX ATXN10 ATXN7L3 B4GALT1 BAX BBOX1 BCAS3 BECN1 BHMT2 BLTP1 BNC2 BTAF1 C12orf75 C19orf73 C1GALT1C1 C5orf22 C9orf72 CAMLG CAP1 CBLL1 CDK5 CELSR3 CEP120 CEP350 CFAP119 CHMP3 CHORDC1 CHTOP CLINT1 CLIP3 CNOT4 CNTFR COASY COG2 COG5 COG6 COG7 COG8 COPS5 COQ6 COX4I1 COX6B1 COXFA4 CPOX CREB1 CSNK1D CSNK2A1 CSNK2B CTSD CUL5 CYCS DCPS DDA1 DDRGK1 DDX1 DDX3X DERL1 DHPS DICER1 DIP2B DLAT DMAC2L DNMT1 DOP1A DOT1L DPF2 DPH5 DR1 DYRK1B EDC4 EEF2 EIF3L EIF4G1 EIF4H EIPR1 ELAVL2 ELN ELOVL6 ELP2 FADS1 FADS2 FAF2 FAM117B FAM161B FAM50A FAM53B FAM53C FASN FBXO42 FDFT1 FH FKBP1A FLAD1 FNBP1L FUS FUT5 FXN FYN FYRD1 GABARAP GAPDH GET1 GET3 GFER GIGYF2 GLCCI1 GLS2 GNB1L GRIA4 GSK3B HDAC2 HDAC3 HDAC8 HEATR5B HECTD3 HIKESHI HMBS HNRNPA1 HSBP1 HSD17B10 HSD17B4 HSP90AA1 HSP90AB1 HUWE1 HYLS1 IDI1 ILRUN INO80C INPP5F INSIG1 INTS10 INTS14 INTS15 IPO7 IRS1 IRS2 ISL1 KDM1A KEAP1 KIF1A KIF21A KIFBP KMT2E KPNA2 KTI12 L2HGDH LAMTOR5 LARS2 LENG1 LMNB1 LRRC4 LSM12 LSS MAP1B MAP2 MAP2K7 MAP3K12 MAP3K7 MAP4K4 MAPKAP1 MAPT MARCKS MAU2 MDN1 MEN1 METAP2 METTL14 METTL16 METTL5 MIA2 MIDN MLST8 MPHOSPH8 MPI MSMO1 MTMR3 MTOR MUTYH MVP MXD1 MYCBP2 NAA20 NAA25 NADK NANS NCOA6 NDUFA11 NDUFA5 NDUFA8 NDUFA9 NDUFB2 NDUFB4 NDUFB6 NDUFB7 NDUFB8 NDUFB9 NDUFC1 NDUFC2 NDUFS2 NDUFS5 NDUFS8 NDUFV2 NHLRC2 NIPBL NPEPPS NR2C2AP NSD1 NTRK2 NUDT16L1 NUDT5 NUP107 NUP133 NUP153 NUP155 NUP160 NUP188 NUP35 NUP37 NUP43 NXT1 OGA OSBPL11 OSBPL9 OTUD6B OXA1L PABIR1 PCGF3 PCID2 PDHB PDPK1 PDS5B PFDN1 PGD PGK1 PHF14 PI4KB PIGB PIGC PIGF PIGH PIGK PIGL PIGQ PIGS PIGT PIK3C3 PIK3R3 PIK3R4 PIM1 PMVK PNPT1 POLR3K POM121 POU4F1 POU5F1 PPCDC PPCS PPP1R2 PPP1R37 PPP1R8 PPP2R2A PPP2R5C PPP4R3A PRAF2 PRDX5 PRKDC PROSER1 PRPS1 PSAP PSIP1 PSMG1 PSTK PTEN PTK2 PYROXD1 RABGAP1 RAMAC RAN RANBP3 RBM14-RBM4 RBM15 RCC1 RELCH RFK RNF11 RNF111 RNF121 RNF146 RNF20 RNF41 RNF7 RPE RPS12 RPTOR RSRC2 RTL10 RTRAF SCAMP4 SDHAF4 SDHC SEC63 SEH1L SEL1L SENP2 SEPHS2 SEPSECS SERBP1 SET SGF29 SIAE SINHCAF SLC1A7 SLC22A15 SLC30A1 SLC66A1 SLMAP SMC1A SMG8 SMG9 SNAP25 SNRK SNX15 SOCS4 SORBS1 SOX11 SPEN SPOUT1 SPSB3 SREBF2 SRP9 SRR SSR1 SSR3 ST3GAL3 SUPT20H SUSD3 SYT10 SYT11 TADA1 TAF11 TAMM41 TAOK1 TARDBP TARS2 TASP1 TELO2 TET2 THG1L TIAL1 TIMM44 TLK2 TMEM126B TMEM167A TMEM201 TMX2 TOMM22 TOP1 TRAPPC12 TRIP12 TRMT112 TSC1 TTBK1 TTC14 TTC3 TTC4 TTC7B TTI2 UAP1 UBA1 UBA5 UBA6 UBE2A UBE2Q1 UBE3C UBE4B UBR4 UBXN7 UFC1 UFL1 UFM1 UNC50 URM1 VPS13B VPS13D VPS29 WDHD1 WDR11 WDR26 WDR45 WDR47 WDR7 WDR73 WIPI2 WNK3 XRCC5 YIPF5 ZC3H13 ZC3H15 ZFTA ZIC2 ZNF703 ZPR1
